Paper: PMC9437322
Gene lists read by software from the paper's tables and supplementary files (Rummagene). Names were converted to human gene symbols, whatever the organism studied; row order is not kept.

Column: Table_1.xlsx-S2-Table_S2_Summary_of_67_recognized_necroptosis-related_genes_Tips_The_red_is_common_necroptosis-genes_from_arctiles; Table_1.xlsx-S3-Unnamed_7; Table_1.xlsx-S6-Table_S6_Chromosome_location_of_67_necroptosis-related_genes
Caption: cases with follow-up time and 155 cases with full clinicopathological information were selected ( **Table S1**)  Click here for additional data file
Genes (67): BNIP3, HDAC9, EGFR, SLC39A7, BRAF, RIGI, TNFSF10, PLK1, TLR3, USP22, TNFRSF1A, SIRT1, MYCN, SQSTM1, TRIM11, ID1, MAP3K7, TSC1, MYC, BCL2L11, TARDBP, BACH2, HSPA4, AXL, GATA3, IDH2, RNF31, ITPK1, TNFRSF1B, FADD, CYLD, CD40, TERT, SIRT3, STAT3, TRAF2, FAS, FLT3, RIPK1, FASLG, OTULIN, SIRT2, HAT1, CASP8, BCL2, MLKL, IPMK, DIABLO, KLF9, SPATA2, RIPK3, ALK, APP, DNMT1, STUB1, MPG, ZBP1, LEF1, HSP90AA1, ATRX, TNFRSF21, TNF, CFLAR, CDKN2A, IDH1, MAPK8, PANX1

Column: Table_1.xlsx-S2-Unnamed_2
Caption: cases with follow-up time and 155 cases with full clinicopathological information were selected ( **Table S1**)  Click here for additional data file
Genes (51): SLC39A7, DIABLO, TNFSF10, EGFR, FADD, SIRT3, MAPK8, TLR3, CDKN2A, MYCN, BCL2, HSP90AA1, HAT1, CD40, HDAC9, TNFRSF21, RIPK3, MPG, ZBP1, SPATA2, FLT3, HSPA4, FASLG, MYC, BACH2, TNF, BCL2L11, MAP3K7, TRAF2, RIPK1, SQSTM1, DNMT1, ATRX, TRIM11, SIRT1, MLKL, RIGI, TNFRSF1A, SIRT2, RNF31, CASP8, IPMK, GATA3, TNFRSF1B, TERT, PANX1, ITPK1, ALK, LEF1, APP, TSC1

Column: Table_1.xlsx-S2-Unnamed_7
Caption: cases with follow-up time and 155 cases with full clinicopathological information were selected ( **Table S1**)  Click here for additional data file
Genes (13): TNF, RIPK1, CASP8, FADD, TNFRSF21, TRADD, TNFRSF1A, MLKL, CYLD, TRAF2, TNFSF10, RIPK3, TNFRSF1B

Column: Table_1.xlsx-S3-Table_S3_Summary_of_67_recognized_necroptosis-related_genes_Tips_The_red_is_intersected_necroptosis-genes_from_GendCard_and_67_NRGs
Caption: cases with follow-up time and 155 cases with full clinicopathological information were selected ( **Table S1**)  Click here for additional data file
Genes (288): CFLAR, BCL2, TPM3, TXN, LRP1, DSTYK, TNIP3, EZH2, PIKFYVE, TNFRSF21, HIF1A, CHMP4B, HSP90AB1, ACTB, NGFR, KRT5, HSPA4, TP63, ACHE, TRADD, CCL2, MAPK1, METTL3, AIFM2, ATG5, IL1A, NOX4, MKRN1, JAK1, RARG, HSP90AA1, FAS, HNRNPA2B1, CASP10, C6, TLR3, ACVR1B, TSC2, CDC37, RALBP1, EGFR, TRAF5, BAX, HTRA2, TNF, CYLD, HPRT1, GSDMD, BECN1, IKBKE, RB1, MAPK3, SP1, PRKAA2, ID1, FKBP1A, BIRC3, FAP, CHMP1A, TP53I3, EPAS1, PRDX1, CXCL1, RANBP2, PPP1R3G, TNFSF10, TICAM1, MIB2, GSN, XBP1, NPM1, SQSTM1, FLOT1, IPMK, HSPA5, TNFAIP3, USP22, SHARPIN, TPM1, PELI1, AIM2, AURKC, MTOR, CHUK, FASLG, KIF11, HNRNPA1, ANXA1, PRPS1, TNFRSF1B, NFKB1, HSPA9, NFKBIA, RPL5, TRIM24, CD274, BAP1, PANX1, FLT3, CXCL5, FMR1, TBK1, SIRT3, PADI4, STING1, STUB1, IRAK1, NLRP3, EEF2, MEFV, FLNC, NAT2, SGK1, TRPM7, CHL1, MAPK14, VIL1, ZNF7, AGFG1, GPX4, KIAA1191, TNFRSF25, MYO6, ZBP1, SIRT6, BCL2L1, HGF, CASP6, FASN, MYH14, SLC16A1, GJA1, TAB1, PGLYRP1, CBL, SOX17, BDNF, RNF31, C5, TNFRSF10A, OTULIN, UBC, RPS19, PDCD6IP, AFP, SLC39A7, AVEN, EIF2AK3, KRT14, EGR1, C7, BBC3, PTEN, C9, DDX3X, CDKN2A, SPATA2, FNDC4, APC, TIMM50, GSK3B, KRT8, FPR1, NQO1, DRD2, AIFM1, BMI1, AXL, VCP, TRAF3, VIM, CASP1, DIABLO, CDC7, KRT18, DNM1L, MYC, TRAF2, CTSS, NOD2, SLC25A37, MERTK, STAT3, HMOX1, FADD, RIPK3, MAPK8, SLC25A1, LEF1, RPL11, CLEC7A, RCN1, LAMP2, MAP3K7, HMGB1, BRD4, IKBKG, HSPA8, CERK, BRAF, TGFBR1, PGAM5, YWHAG, CD40LG, AURKA, GJB1, KL, SRC, CTSD, SFTPA1, XIAP, PYGM, TNFRSF1A, CTSL, MIF, BUB1B, C20orf204, CAD, UHRF1, EIF2A, NUP214, FNDC5, BIRC2, KRT1, SOAT1, BID, PARP1, NFAT5, CTSH, CASP8, MAPKAPK2, TNNT2, PRKAA1, UCHL1, TNIP2, ITPK1, MLKL, IDH2, TAB2, PTGES3, IKBKB, PRKN, BNIP3, TYRO3, MMP13, SIRT5, H1-5, MPRIP, PAK1, YWHAE, TNIP1, CD74, ESR2, SERTAD1, CTSB, TNFRSF10B, MYH9, SIRT2, DAPK1, DPEP1, IDH1, HSPD1, TRPC6, NFE2L2, GSK3A, RIPK1, CASP2, ATP2A1, CDK9, OGT, UBR2, GNLY, IFNB1, PINK1, RELA, SLC25A13, TNFSF12, AHR, IL4, FLOT2, RBCK1, DIRAS3, TAB3, PITPNA, KLHDC10, TP53, G6PD, PLK1

Column: Table_1.xlsx-S3-Unnamed_8
Caption: cases with follow-up time and 155 cases with full clinicopathological information were selected ( **Table S1**)  Click here for additional data file
Genes (48): RIPK1, CYLD, PLK1, OTULIN, LEF1, STUB1, FAS, RNF31, MYC, CASP8, ZBP1, SPATA2, MAPK8, TRAF2, TNFSF10, SIRT2, TNFRSF21, IPMK, MLKL, PANX1, HSPA4, FASLG, IDH1, STAT3, ID1, BNIP3, RIPK3, FADD, TNFRSF1A, FLT3, TLR3, SLC39A7, EGFR, TNFRSF1B, AXL, BCL2, HSP90AA1, ITPK1, SIRT3, DIABLO, BRAF, CFLAR, TNF, IDH2, USP22, MAP3K7, CDKN2A, SQSTM1

Column: Table_1.xlsx-S4-Table_S4_The_primer_sequences_for_qRT-PCR
Caption: cases with follow-up time and 155 cases with full clinicopathological information were selected ( **Table S1**)  Click here for additional data file
Genes (8): GPR19, EIF4EBP1, TPSG1, GAPDH, ESPN, TLE1, SLC4A7, KRT6A

Column: Table_1.xlsx-S5-Table_S5_Copy_number_variation_CNV_of_67_necroptosis-related_genes
Caption: cases with follow-up time and 155 cases with full clinicopathological information were selected ( **Table S1**)  Click here for additional data file
Genes (66): HAT1, USP22, MYCN, SIRT2, IDH1, FASLG, CYLD, STUB1, ID1, TARDBP, BRAF, FLT3, DIABLO, RIGI, MLKL, EGFR, TERT, SIRT3, TSC1, CFLAR, CASP8, TNFRSF21, ATRX, MYC, GATA3, BNIP3, ZBP1, MAP3K7, SPATA2, ALK, KLF9, HSPA4, DNMT1, PLK1, HDAC9, BCL2L11, TNF, SIRT1, CD40, MAPK8, BACH2, SLC39A7, STAT3, PANX1, FADD, TNFRSF1B, RIPK3, TRIM11, BCL2, CDKN2A, RNF31, TNFRSF1A, LEF1, FAS, TRAF2, ITPK1, IPMK, IDH2, AXL, MPG, RIPK1, SQSTM1, HSP90AA1, APP, TLR3, OTULIN

Column: Table_1.xlsx-S7-Table_S7_The_prognostic_values_of_necroptosis-related_genes_in_patients_with_TNBC
Caption: cases with follow-up time and 155 cases with full clinicopathological information were selected ( **Table S1**)  Click here for additional data file
Genes (27): TNFRSF1B, TRAF2, RIPK1, SPATA2, SIRT1, IDH1, BCL2, MYCN, BNIP3, PANX1, MYC, BRAF, TNF, TNFRSF21, EGFR, TNFSF10, IDH2, STUB1, MPG, RIPK3, TARDBP, CFLAR, TLR3, TNFRSF1A, FLT3, ALK, ITPK1

Column: Table_1.xlsx-S10-Table_S10_Summary_of_527_differentially_expressed_genes_DEGs_among_two_necroptosis_subtypes
Caption: cases with follow-up time and 155 cases with full clinicopathological information were selected ( **Table S1**)  Click here for additional data file
Genes (526): SCGB2A1, S100P, TOB1, IGFBP2, PPP1R14C, GRPR, RHCG, DKK1, DUSP5, NAT1, IER3, PER2, FUCA1, ITPK1, FASN, SULT2B1, MELK, BARX1, SIX3, EGLN2, KIF5C, TFF3, TFAP2B, MYT1, MMP7, KRT6B, SCRG1, CST2, ENPP5, MYO10, TOM1L1, IGFBP4, IGBP1, CLCN4, CA9, ABCC8, BMAL2, EN1, IRX5, GPT2, ARL3, FOS, HSD17B2, SPTBN2, HRK, SCNN1A, AZGP1, CBFA2T3, MMP17, NFIB, PSCA, IRS1, QDPR, CSAD, CHRNA5, HDC, GLI3, BTD, MCC, CDC20, LZTFL1, NRIP1, THPO, ADRA2A, PGR, DLX2, OPN3, CRLF1, GPRC5C, ACACB, RIPK2, STK39, CST9L, CDK6, CDT1, CST4, SLC7A8, MPP2, BBS4, WFDC2, SEZ6L, SOX8, KRT4, FZD9, CHI3L1, PMAIP1, GALNT3, KCNN4, OLFM2, GPM6B, COL9A3, FABP4, BUB1B, LMO4, MAGEA4, CITED1, GADD45G, SLC26A3, KCNK15, WNT6, EPHB3, CP, STAC, BCL2, TBX19, EGFR, ITGB8, SFRP4, EGR3, RAMP1, ELOVL2, HHEX, IL20RA, UCHL1, SALL2, RUNX3, ZIC1, MUC16, PVALB, DEFB1, CDON, SLPI, SLC34A2, ULBP1, STMN1, ST14, CSRP2, RGS2, SLC19A2, LOXL4, ME1, SLC4A8, MAPK4, BEX1, SLC4A11, TXNIP, AGR2, SLC22A4, B3GNT3, S100A10, ANKRA2, SRD5A1, BMPR1B, SLC2A10, SLC16A1, FANCA, ULBP3, SLC4A7, AP1G2, ADH1B, KLF2, TDO2, SLC6A4, RET, GFRA3, DOK1, KHDRBS3, SIAH2, CILP, NFE2L3, MARCO, SOX9, SPTBN4, NPAS1, AMFR, UCN, EDN2, SLC16A5, GRB14, SUV39H2, SERPINB5, ACOX2, MMP12, WWP1, AREG, FBXL7, TMSB10, TAT, DSG3, SH3GLB2, CBX7, NINJ1, CLSTN2, FRAT1, MIA, ANLN, SERPINA6, CYP39A1, CEACAM5, PEX11A, PKIB, IFRD1, NRTN, SNAI1, SLC1A2, CST3, EFNA5, SLC7A5, GJA1, ACTG2, TRIP13, CYP7B1, PYY, LMX1B, GPR19, JRKL, CDH19, TM7SF2, COL17A1, VSNL1, BCAS1, S100A8, NR4A2, ACADSB, CLCA2, GALNT7, GGH, C7, ANXA3, SFRP2, KLK6, GJB3, ZNF214, CCNB2, ACE2, RPL39L, FGF10, CHST6, CD22, EIF4EBP1, DGAT2, CX3CR1, CYP4F8, MAPK8IP2, KCNK6, DIAPH3, FADS2, CST5, RAMP3, TGFB3, WIF1, CHST3, AR, GAMT, SLC15A1, ESPN, NFATC4, CXADR, SCGB1D2, KRT6A, S100A9, MCCC2, CRABP1, ANXA9, OCA2, ABCA3, SFXN2, SETBP1, NME3, CTNND2, NCAM2, TRH, RAB30, PRLR, C1orf21, FOXC1, XDH, SLC1A1, RAB17, BUB1, TFF1, PADI2, IKBKB, DOC2A, ELF5, CHRM1, CACNG1, BAIAP3, MYCN, CDH3, KRT19, PBX1, TRPM4, TLE1, MID1, NPDC1, CNGA1, AZU1, WNT4, HSD17B4, CTSG, PARD6B, HEBP1, DUSP4, KCNE4, NBEA, GHR, FBP1, PDK2, RIPK3, TLX1, LRP2, ESR1, UGT8, SELENBP1, ADCY9, FOXD1, SEC14L2, GALNT6, ORM1, PLA2G4A, TRIM2, MRAS, CCNA2, E2F2, HOXB3, PHGDH, PRKX, CELSR1, IFITM2, ATP1A2, LAMP3, HSD17B8, NHERF1, AKR7A3, SEMA3F, CYP2A6, LAD1, ASCL1, FOSL1, RASD2, MYL5, ASB16, LAMB2, SFRP1, NXN, ADORA2B, E2F1, SLC5A1, THRSP, ADM, ZNF91, SLC38A3, POLI, EPOR, KRT16, RORC, CASQ1, SEMA3C, CASP14, PTTG1, IL12RB2, GTSE1, NTN4, ALDH6A1, KCNJ3, CLDN8, CSTB, AXIN2, CCND1, PI3, EEF1A2, IDUA, SMPD3, UBE2E3, GFRA1, LRBA, TRIM29, MAOA, SLC1A4, SLC7A4, ERBB3, NCALD, RASAL1, IGFALS, LIPE, KRT15, ART3, NMU, TPSG1, SLC6A14, CELSR2, NUCB2, CTSF, PCSK1N, RGS5, CPA3, SLC7A2, DNAH5, KLF5, MYO5C, CPE, NELL2, UGCG, CACNG4, SIM2, NME5, DUSP9, KCNK5, LCN2, CLDN1, SLC6A11, MYBL2, GSTP1, PFKP, ALDH1A3, KLK10, CCNG2, TM4SF1, CGA, SLC22A5, SORD, S100A7, MKRN3, SLC2A5, PPP1R3C, CCKBR, IGF1R, MAP2, ODC1, CEACAM6, MDFI, HLA-DOB, ATP8B1, RAB27B, GHRH, GZMB, ENPP1, CPLX1, BBOX1, HPX, SERPINA5, TJP3, SULT1A1, S100B, KRT18, RAB6B, FLT3, GCNT2, DAPK1, COX6C, KCNJ11, BTG2, N4BP3, CPB1, SRPK1, EXO1, AK5, MSX2, ID4, SOX11, RPH3AL, CRIP1, KCNK1, CARD10, MS4A2, HOXD8, PDK1, IVL, RERG, AQP5, IL2RA, FABP7, FABP5, SSTR2, SYTL2, HSPB1, CCNE1, KCNF1, NPR3, LDHB, PIP, FAAH, GJB5, ARNT2, OLFM1, NFIL3, UGDH, ELP2, ECE2, STC2, VAV3, DLX5, SCGB2A2, CDC6, GIPR, ABAT, ENTPD5, TGFBR3, MRPS30, KIF13B, TNFRSF21, THBS4, GNA14, NUMA1, MAP3K12, GRIK3, P2RX4, CEBPB, INSM1, HOXB2, ALCAM, MATN3, LBP, HGD, KCNG1, GSDMC, RAB26, HSPA2, S100A11, DSG1, SERPINB7, IMPA2, AQP9, EPHX2, GBP1, PDK4, EPHB6, KRT5, RARA, CSTA, PDZK1, IQGAP2, GPD1, BATF, BLVRA

Column: Table_1.xlsx-S12-Table_S12_The_univariate_cox_regression_analysis_of_40_subtype-related_genes
Caption: cases with follow-up time and 155 cases with full clinicopathological information were selected ( **Table S1**)  Click here for additional data file
Genes (40): ARNT2, LMO4, GPR19, KRT19, S100B, CASP14, NRTN, GPRC5C, LAMP3, SCRG1, KRT6A, AKR7A3, IL12RB2, ULBP3, GZMB, WIF1, S100A9, TLE1, IVL, ELP2, ZIC1, WNT4, ALCAM, MIA, TFAP2B, NXN, CEACAM6, S100A7, KRT15, ULBP1, ESPN, EPHB3, TPSG1, HPX, S100P, SLC4A7, GBP1, EIF4EBP1, FASN, HSPB1

Column: Table_1.xlsx-S15-Table_S15_Prognosis_summary_of_7_necroptosis-related_genes
Caption: cases with follow-up time and 155 cases with full clinicopathological information were selected ( **Table S1**)  Click here for additional data file
Genes (7): TPSG1, TLE1, KRT6A, EIF4EBP1, ESPN, GPR19, SLC4A7
